Paper: PMC7584349
Source: Rummagene, which extracts columns of genes from supplementary tables. Genes are given as human symbols even where the study used another organism, and not in the table's order.

Column: v1.xml-Table_3-Mutation
Genes (9): BRCA2, ATM, MUTYH, PMS2, BRCA1, APC, BAP1, PALB2, MITF
